Paper: PMC8084083
Gene lists read by software from the paper's tables and supplementary files (Rummagene). Names were converted to human gene symbols, whatever the organism studied; row order is not kept.

Column: medi-100-e25647.nxml--Gene
Caption: in Table 1. The allele frequency of each common mutation is presented in Table **2**  Variations detected out in 3380 pregnant women and 161 husbandsGJB2GJB3SLC26A4TMC1MT-RNR1MT-THMT-TL1MT-CO1
Genes (5): GJB2, GJB3, MT-CO1, SLC26A4, TMC1

Column: medi-100-e25647-s002.xlsx-Table_S2-Unnamed_4
Caption: Supplemental Digital Content
Genes (12): ADGRV1, COCH, DIABLO, DSPP, GJB3, GSDME, MT-CO1, MYO15A, MYO7A, PRPS1, TECTA, TMC1
